Paper: PMC11153215
Source: Rummagene, which extracts columns of genes from supplementary tables. Genes are given as human symbols even where the study used another organism, and not in the table's order.

Column: 41431_2023_Article_1521.nxml-Table_1-Near_gene
Genes (13): PPP3CA, NCK2, SPACA1, ITPR2, LDB2, PACRG, NBAS, HTR1D, TPTE2, TENM2, TSPYL6, UVSSA, CDH12

Column: 41431_2023_1521_MOESM3_ESM.docx-0-Supplemental_Table_1_Top_Associations_with_Baseline_Prevalent_and_Persistent_Cervical_hrHPV_Infections_3
Genes (18): ANO2, UFM1, PACRG, CDH12, PPP3CA, RORA, NCK2, TPTE2, HTR1D, SPATA17, SPACA1, TRPC4, PLBD1, GSE1, TPRG1, LDB2, SMAD2, NTRK3

Column: 41431_2023_1521_MOESM3_ESM.docx-1-Supplemental_Table_2_Previously_reported_SNPs_Significantly_Associated_with_Cervical_hrHPV_Infections_in_the_present_study_3
Genes (11): FZD8, TEX48, ADRA2C, LRRC31, SPRED2, BOD1, VPS52, TOLLIP, NBAS, PGR, TENM3
